Paper: PMC5431893
Gene lists read by software from the paper's tables and supplementary files (Rummagene). Names were converted to human gene symbols, whatever the organism studied; row order is not kept.

Column: 41598_2017_Article_1856.nxml--Gene_Name
Caption: the associated genes in both the LUAD and LUSC samples showed consistent directions (Fig. **4**)  Top-Ranked Negative and Positive Correlation between Methylation and RNA Expression in Lung Adenocarcinoma (LUAD) and Lung Squamous-Cell Carcinoma (LUSC)DUSP4SMAD6LRP5PIP4K2ANFATC1AHRRAKT3NFE2L2RARAPIK3CD
Genes (10): AKT3, PIP4K2A, SMAD6, AHRR, DUSP4, NFE2L2, PIK3CD, LRP5, RARA, NFATC1
